Source: Rummagene, which extracts columns of genes from supplementary tables. Genes are given as human symbols even where the study used another organism, and not in the table's order.

Genes (24): ABCD3, ACOT4, AGT, BAAT, FIS1, PEX1, PEX10, PEX12, PEX13, PEX14, PEX16, PEX19, PEX2, PEX26, PEX3, PEX5, PEX6, PEX7, PHYH, PMP22, PXMP4, SCP2, SLC25A17, SLC27A2
Column: 1745-6150-1-8.nxml--R_norvegicus
Caption: From databases and experimental literature we collected 62 yeast and 5**1**  Proteins localized in the peroxisome in S. cerevisiae and R. norvegicus. Gene names are from SGD, Swissprot or GeneBank. Proteins in the same row are orthologous to each other, whenever there is a "one to many" orthology relationship this is indicated by boxes containing several rows. Absence of the gene or absence of evidence of a peroxisomal localization of the encoded protein is indicated by a dash. Proteins that show homology with components of the ERAD pathways are indicated with names in bold and a comment indicating that homology. For each orthologous group, the annotated function and the phylogenetic origin is indicated (euk: eukaryotic no bacterial homologs; euk (a.o.): presence of bacterial homologs but the phylogenetic reconsructions indicates an ancient origin derived from the common ancestor of eukaryotes and archaea; alpha: alpha-proteobacterial origin; actinomyc.: derived from the actinomycetales; cyanobac.: cyanobacterial origin; u, unresolved phylogenetic originPEX1PEX2PEX3PEX4PEX5PEX6PEX7-PEX10PEX11PEX12PEX13PEX14PEX16PEX19PEX26PMP34PMP24PMP22PAHXgi-6912418PTE2BPTE1_MOUSECATALASEOXRTA2Ugi-13242303alphagi-6978429ECHP_RATSCP2gi-13928690gi-6755026BAATgi-12002203DAPT_RATAGTgi-6679507URIC_RATPMP70LCF2VLACSgi-14091775gi-6754156GTK1_RATAMCRFIS1

Paper: PMC1472686
